Paper: PMC8563864
Gene lists read by software from the paper's tables and supplementary files (Rummagene). Names were converted to human gene symbols, whatever the organism studied; row order is not kept.

Column: 41598_2021_879_MOESM9_ESM.xls-Upregulated-Table_S2_Top_5_High_centrality_nodes_of_upregulated_bipartitie_network
Caption: 619 genes for the downregulated and upregulated networks, respectively, without any overlap (Supplementary Table **S2**)  Supplementary Table S2
Genes (611): NMU, TNFSF9, IFI6, RIMKLA, TCF19, GAS2L3, SLC12A5, TRIM59, RMI2, GJB3, TMEM145, E2F2, GNPNAT1, CDH3, HMGA2, CYP27B1, S100A11, CIP2A, PRR11, MST1R, EGLN3, GTSE1, H2BC12, ZP3, ZIC2, XRCC2, MCM6, TRIB3, SNX10, MTHFD1L, RAD54L, H4C11, POLQ, H3C10, TM4SF4, TNNI3, TMSB10, LGALS9, DNAJC5B, OLR1, TIFAB, EDARADD, RIPPLY3, SBK1, LILRB4, AURKA, MRPL30, TDO2, UNC5A, MESP2, RCC2, BOP1, PTPRR, GINS4, LIMK1, KISS1R, ARL6IP1, EPOP, EPHB2, CTHRC1, PLCH1, KRT81, ACBD7, TNFRSF9, NME1, ATP1A3, TUBB3, FAM111B, GRIN2D, HELLS, CD86, NCAPG2, FDCSP, ANOS1, HOXB7, MDK, SMC1B, SCD, UBE2C, CENPM, HTR1D, IGSF6, HLA-G, KIF20A, PAQR4, FANCA, CXCL9, CCDC34, SLC12A8, FAP, CXCL11, FAAP24, CFTR, BMAL2, LIN9, TACC3, KRT19, RAD51, ECT2, KRT18, KIF14, GTSF1, CDC6, CAMK2N2, MMP13, PCSK1, MANEAL, B4GALNT3, IL2RA, NETO1, CENPW, TGIF2-RAB5IF, TTYH3, KIF11, NFE2L3, OAS3, F12, CDCA3, DSG2, H2BC9, FANCD2, CD70, CHAF1B, LSR, MEX3A, NCEH1, ESCO2, GPR37, TMEM132A, RAD51AP1, NDC80, RAB3B, PTTG1, TIGD3, IGF2BP3, CD1A, EPS8L3, KIF2C, TIMELESS, CCNE2, BRI3BP, HMGB3, DSCC1, ITGA6, MCM3, HPDL, CA9, LRRC15, TRPA1, PAFAH1B3, MELK, BUB1, SPC24, ESM1, VSIG1, SGPP2, TFRC, CCR6, CCNB1, CDC25A, DMRT2, HES2, DBNDD1, VDR, TNFSF11, TOP2A, ITPKA, CEACAM5, RRM2, TYMS, RNFT2, SPAG5, CENPL, PDZK1IP1, PRR19, FNDC10, PROC, CLGN, BIRC5, KREMEN2, APOC1, CALB1, MSH2, HKDC1, KIF23, E2F8, TTK, CATSPER1, CHRNA5, SMC2, PLPP4, WDHD1, PSMB9, EZH2, GINS1, NUF2, TNFSF15, ZNF724, CTSC, CHAF1A, UMODL1, LAMP3, CENPU, COL10A1, CDCA8, IGF2BP1, DPYSL5, BCAT1, HRK, CILP2, SYNGR3, GALNT5, DRAXIN, MIS18A, RUMY2, CCL18, CEMIP, TFR2, MARCKSL1, NCAPD2, PPP1R14D, FXYD5, ARHGAP11B, LYPD1, CD44, MND1, ST14, ABCA12, BOLA2B, ARHGAP11A, PACC1, CDCA4, IGF2BP2, GRB7, CKAP2L, KIFC1, SLC7A11, EFNA3, E2F1, PLA2G7, SLC9A2, PYCR1, KLHL35, COL1A1, SKA3, PCDHB8, NKAIN1, RCOR2, DNMT3B, TESMIN, ADAMTS14, FIRRM, CGREF1, CD80, CEP55, TREM1, KIAA0319, TMEM151A, ASPHD2, IGFL2, DCTPP1, EXO1, PCNA, ULBP1, FIBCD1, PCDHB2, NUDT1, PSORS1C2, SLC52A2, C1orf53, POLE2, KIF15, CDC20, B3GNT5, HMMR, GSDMC, FA2H, EEF1A2, MCM10, SIX1, EPPK1, FANCI, SCIN, PLEK2, CXCL5, IL4I1, CDC25C, PLK1, CBX2, TMC5, VGF, DDR1, MCM4, NOTUM, PITX1, HROB, CACNA1E, CDKN2A, CKMT1B, ORC6, CENPE, RUMY1, KIF26B, SLC38A5, CXCR3, TROAP, RDM1, FOXM1, ATAD2, TRPM2, TGFA, GALNT6, ADAMDEC1, BNIP5, HTR3A, CDT1, MMP1, DEPDC1, CENPA, KRT86, PRIM1, LYZ, MTBP, MYEOV, KNL1, BRCA2, POSTN, CLSPN, MCM2, ULBP2, C19orf33, OAS1, SKA1, TK1, PLAUR, RHBDF2, ERP27, SIGLEC15, SPP1, APOC2, ERVMER34-1, SPC25, NPW, SDS, RNASEH2A, ANLN, CENPF, BRCA1, STC2, IFI30, ERFE, IQGAP3, SLC2A1, PYCARD, CDCA5, TNFRSF18, BRIP1, ZWILCH, RECQL4, GPRIN1, HPRT1, GARIN5A, SLC7A5, KIF24, SMPDL3B, OTX1, SOX11, KPNA2, ISG15, STMN1, OIP5, TRIP13, DBF4, DIAPH3, ELAVL2, CREG2, RACGAP1, HJURP, CCNB2, TMEM106C, NEIL3, JPT1, FOXP3, CCT5, CLMB, DLX6, CENPI, MUC16, STAT1, RFC4, CENPH, EN2, SEZ6L2, RASGEF1A, CALHM6, COL2A1, ETV4, CKS2, KIF20B, SYT12, MSLN, CARD11, HK2, EME1, BUB1B, CPLX2, UBE2T, SYT13, CCNF, KLHDC7B, ASPM, RUMY4, STIL, NCAPH, UBD, KIF18A, DLX4, CEACAM7, GABBR2, SACK1H, DUSP4, FCGR3A, PKMYT1, IBSP, NTS, AUNIP, FABP6, KCND2, KRT17, EPCAM, CDC45, CTSV, CLEC5A, RUMY3, ZNF695, CCNE1, ELFN2, SGO2, FEN1, PMAIP1, ADAM12, CNGB1, ADAMTS18, MICB, VCAN, H2AC13, CKAP2, SEPTIN3, SLC35F3, H2AC25, CHIT1, PRC1, NUSAP1, ONECUT2, MAP7D2, CELSR3, AGMAT, DNAAF3, SAPCD2, TMEM156, CDC20B, KIAA1549L, WNT7B, NEK2, SMKR1, SLAMF8, IDO1, MMP11, INAVA, POC1A, MNX1, CKMT1A, SPINK1, PLA2G2D, KIF18B, DTL, LRP8, BIRC7, MKI67, SCG3, ZWINT, BLM, ETV7, MUC1, HMGA1, CCL20, SMC4, HASPIN, PCLAF, CTSE, SOX4, TRAIP, LAMC2, DLX5, PLK4, COL17A1, TERT, UGT1A10, TICRR, LEF1, H2AC17, GPR19, TBX15, OAS2, WDR62, C2CD4A, AHNAK2, INCENP, ASCL5, SGO1, CDCA2, CENPK, TPX2, MAD2L1, MARCHF4, NALF2, CST1, CCL22, CLDN9, XKR9, APOBEC3B, LMNB2, TEDC2, AIM2, CEACAM6, CXCL10, ERCC6L, ORC1, ASF1B, SHCBP1, DISP3, PDIA4, PARPBP, TLCD1, APLN, CDK1, TMEM92, MISP, MET, GGH, H2AX, PLAU, SIX4, FCGR1A, LEMD1, RGS20, NXPH4, H2AC11, CEL, NETO2, IFI27, LCN2, AP1M2, ITGB6, TAP1, STEAP1B, LAMP5, THBS2, DMBT1, TMPRSS3, SLC30A2, COXFA4L3, CHEK1, DEPDC1B, CCNA2, FANCB, SOX9, GPR84, CDCA7, TREM2, AGR2, MYO10, MYB, AURKB, GABRD, B3GNT3, LMNB1, RHNO1, SHISA2, PLPP2, FCHO1, PBK, UBE2S, PIMREG, KIF4A, PRAME, COL11A1, SYT5, TM4SF19, FPR3, DLGAP5, DDIAS, SLC16A3, RIBC2, TCN1, E2F7, TONSL, MTFR2, MFAP2, MYBL2, NCAPG, ASPHD1, CDKN3, ZFP69B, MMP9, CDCP1, HOXB9, FSTL4, LTB, SEL1L3, GINS2

Column: 41598_2021_879_MOESM9_ESM.xls-Downregulated-Table_S2_Top_5_High_centrality_nodes_of_downregulated_bipartitie_network
Caption: 619 genes for the downregulated and upregulated networks, respectively, without any overlap (Supplementary Table **S2**)  Supplementary Table S2
Genes (581): CCNL2, GSTM2, CYP4Z1, LRRN4CL, VWCE, FBLN1, JMJD7-PLA2G4B, ACTG2, HFM1, HSPB2, RBM24, DPP6, RUNX1T1, SIGLEC11, ALDH8A1, ALKAL2, CFL2, PLIN1, PCK1, DAB1, ITGA10, MMRN1, PTH1R, DCN, AZGP1, HBA1, COL25A1, GPM6A, EXTL1, CCN5, PLGLB1, TSNAXIP1, CYP17A1, PER1, SCRG1, TTLL3, FHL5, ABCC9, CCDC39, NPPA, FAXDC2, CUBN, HGFAC, JPH2, SNRNP70, CNTNAP3B, IGF1, MYH7, MAN2C1, PAK3, ATP1A2, NRXN1, HRC, ECHDC2, PHYHD1, LIFR, GCOM1, TUBE1, KCNMB1, SEC31B, FAM124A, KCNIP2, TCF21, TBXA2R, SERPINA5, MYL9, SOX10, CAPN3, BOC, SMTN, EMCN, PODN, TSLP, NKAPL, CCL16, MAN1C1, ASPA, NFASC, FOXF1, ANK2, SVEP1, PHYHIP, SRL, GPR162, FAM184A, ARHGEF25, DUSP26, RASGRP2, ASIC3, EZH1, SOD3, HPSE2, PDK4, PID1, PRCD, SYPL2, PRX, CCBE1, ALDOB, VIT, SMIM3, RGN, ZBTB47, DCT, GPRASP1, MATCAP1, KLF15, NRBP2, ACCS, PPP1R14A, RNF152, P2RX6, BRICD5, LENG8, DNASE1L3, LYVE1, YJEFN3, C14orf180, AGAP9, MUSTN1, MICU3, CA4, CNTFR, PGM5, LIMS2, HIF3A, C1QTNF7, CYP4F12, NKTR, ITIH3, MRO, BCO2, GALNT15, MYLK, ASPG, PI16, TMEM88, GABRR2, APBB3, STON1, C1R, PGA4, IRAG1, NEGR1, GNB3, PTCHD1, ANKRD35, TRMT9B, TCEAL2, HSD17B6, CTNNA3, HBA2, VIP, CHRDL1, C16orf86, NECAB1, RBM6, MASP1, PLCXD3, PLAC9, GOLGA8B, RGS11, RTL5, ABI3BP, APOD, ABCA6, FAM153A, CLCN6, GHR, EPM2A, MYL3, ACADVL, CYP8B1, DLG2, SLC25A42, RPRM, PDE2A, SLC6A16, MYOCD, F10, PEBP4, SAT2, BHMT2, IGSF10, RHOB, NPIPA7, SCN11A, GDF7, GAS1, CSDC2, NFATC4, FPGT-TNNI3K, CLDN5, NTRK1, GRIA3, POU6F1, BPI, ADGRB3, CDO1, SPEG, AVPR1A, LAMA2, ZCCHC24, CADM2, MTARC2, STAB1, RAPGEF3, ADH1B, PPP1R12C, PLN, GOLGA8M, GADD45B, HSPA12A, KLF2, IFFO1, SNED1, FES, LILRB5, P2RX1, KCNE1, SGCA, SYT15, PEG3, WASF3, TMEM132C, PDZRN4, ANGPTL7, CXCL12, ARMCX4, ACADL, LDB2, PTGIS, RIPOR3, FYB2, SCN7A, ADHFE1, MASP2, LY6G5B, GPX3, MOGAT2, TBX3, TMT1A, HPD, DES, SOX17, ACTA1, LSMEM2, ENDOU, ECRG4, FAM229A, CNN1, LMOD1, GPIHBP1, PLP1, FXYD1, CCL23, BHMT, ADAMTS10, CES4A, MRGPRF, KLHL41, ITGA7, VIPR2, TPM2, FBLN5, TBX2, RIC3, AVPR2, DYNLT5, JPH4, ACOX2, FTCD, LRRC70, ZNF540, FAM162B, GOLGA8N, FGF17, RANBP3L, SLC25A27, ACAD11, OGN, SLIT3, CHRD, MYH3, ITIH4, SLC25A18, GOLGA8R, BCL6, AMY2B, CRHBP, GYPC, PNPLA7, PKNOX2, RNPC3, SORCS1, DAAM2, CFD, LEPR, ADAMTS1, SLC2A4, PPM1K, HBB, KLKB1, MAMDC4, VAMP1, SYNE1, MYOZ1, SYNM, STIMATE-MUSTN1, PLSCR4, NEIL1, PRSS53, IL18R1, FAM107A, AMT, RSPO1, TCEAL7, SOCS2, VEGFD, ABCA9, CCL14, AOC3, COL28A1, TAGLN, PPP1R3C, FLRT1, GOLGA8Q, ECM2, ARHGAP20, ARMC12, XPNPEP2, MSRB3, TMEM100, ADCY4, DNHD1, LGI4, ARHGAP10, LDB3, CACNB2, OSR1, HMCN2, CD302, MMP23B, FAM156A, PDZD4, ARHGEF26, DMGDH, KLHDC1, SYNPO2, PNISR, MT1M, ZMAT1, N4BP2L1, MYH11, MT1A, DENND2A, FCN3, NTF3, AQP7, TNXB, IP6K3, C7, TUB, PRIMA1, TGFBR3, MGP, VXN, NPHP3, KCNS2, FAM110D, ATG16L2, CLEC3B, SFRP1, KLHL33, STON1-GTF2A1L, SNTG2, TAMALIN, PCOLCE2, FAM193B, FERMT2, DMPK, ZNF471, MPDZ, ARMH1, FGF10, SYDE1, EDNRB, PLPP3, KCNJ8, RBM20, ACKR1, KCNT2, CDH19, RSPO3, TNS1, MRNIP, PYGM, KCNB1, NPR1, CORO6, MYOT, MYOZ2, SEPTIN4, UBAP1L, CMTM5, NTRK3, ADRA2B, PTX3, CPED1, NAALAD2, TIMP4, CD300LG, GPER1, RUNDC3B, KLHL3, AASS, ACTC1, ADAMTS13, USHBP1, CDKN1C, RDH5, SERPING1, ATOH8, CKM, MEIS2, ADRA1A, LCNL1, STARD8, ANGPTL1, CASQ2, MT1X, ROBO3, PKHD1L1, FHL1, PPP1R1A, ATP1B2, ADGRD1, ADCY5, TNNI3K, RNF112, CYP46A1, GOLGA8S, KLF9, TMOD1, GADD45G, TMEM178A, COX7A1, DACT3, SYT9, SCARA5, NDRG2, ACSM5, MROH7, CYP2C8, DLGAP2, BTNL9, WDR27, FGF7, CFAP91, GABBR1, GALNT16, RBFOX3, DLEC1, MST1, AGTR1, WDR19, BDH2, MEIS1, USP44, GOLGA8H, GPM6B, TRO, ZNF536, GLP2R, UPB1, PDGFRA, NR4A1, LCN6, PGA3, C1QTNF4, PLPP7, FNDC5, PDLIM3, GFRA2, RXRG, GPR17, GNRH1, SYTL4, PLIN5, DMD, UBQLNL, HSPB7, MSS51, SLC6A1, LRRC2, SLITRK3, CFAP70, BCHE, HSD11B1, ACACB, CCDC69, ZNF385D, RYR3, CPA1, IL33R, C11orf96, LEAP2, TMEM220, INMT, FMO2, ABCA8, PZP, TTC36, CORO2B, HMGCLL1, HSD17B13, STARD9, CSAD, HLF, PMP2, RERGL, S1PR3, COL5A3, SLC25A34, CYP1A1, PKD1, GREM2, COL4A3, MYOM1, KCND3, FLACC1, DPT, SORBS1, PDE1B, DUSP1, GOLGA8O, GASK1A, LCAT, HGF, CAMK2A, CABP1, MFAP4, TSPYL2, NUDT10, ABCA10, ZNF662, GSTM5, JAM2, EBF1, HSPB6, MAMDC2, GFRA1, NYAP1, SOBP, LRIT3, MAP3K12, RBMS3, MPZ, CDH23, ADAM33, EGFL8, CFAP69, EFHD1, PLIN4, GPR146, MYOC, ACBD4, LCN10, DPY19L2, PPP1R12B, SCUBE1, C6, TSPOAP1, AOX1, ITGA8, CASP12, CADM3, TTLL7, PRELP, TNS2, GOLGA6L4

Column: 41598_2021_879_MOESM10_ESM.xls-Enriched_transcription_factors-Table_S3_Top_25_Enriched_Transcription_factors_which_regulates_the_high_centrality_nodes
Caption: high centrality genes. The complete list of regulatory interactions is given in Supplementary Table **S3**  Supplementary Table S3
Genes (241): HOXB1, ZSCAN18, ATM, TFDP1, HOXD8, BTG1, SOX2, ZNF362, FOXO6, ZNF419, ERCC2, MCM4, HDAC1, ZBTB18, LZTS1, MCM5, HOXD12, FOXP2, MAF, IL12RB1, ZNF471, MSC, TBP, FOXM1, ETS2, FOSL2, NFIC, EPAS1, SMARCA1, IFNGR1, EEF1A1, RFC1, MAL, E2F4, CREBBP, ZBTB44, PRKAG2, DLX4, ORC2, E2F8, IFNGR2, HEY1, SIN3A, CEBPD, DBP, MEOX1, HR, DNMT3A, SNAI2, CHAF1A, ZNF184, HOXD11, ZHX2, ARID3A, PTMA, ZSCAN9, ZNF189, SLC2A4RG, IFNG, TBX20, E2F1, STAT5A, KLF4, ZXDA, MCM3, PHF8, MRTFA, FOXD3, ZNF410, MCM8, EZH2, SUPT16H, RXRG, EYA2, HOXD13, LHX9, BRCA2, PRKAA2, ATRX, NFYC, TP53, IL12RB2, TLX3, HIF1A, FOSL1, TLE1, ZXDC, ESR1, KLF9, TRIM16, SPEN, OTX2, MYOCD, ZNF671, ZBTB7A, EGF, H1-2, NFKB1, EYA3, NR4A1, TAF9B, MYB, PTF1A, TFDP2, E2F6, SERTAD3, NFYB, TBX3, PRDM14, MCM7, REST, ZNF467, RREB1, TSC22D1, ZNF423, MEN1, ZNF227, PCBD2, COP1, ZNF134, YBX1, TP53BP1, POU6F2, CITED2, PRKAA1, TLX1, CTNNBL1, SRF, FOXJ1, ZBTB7B, TCF4, ONECUT2, KLF5, TRERF1, HMG20B, TTF2, PNN, ESPL1, DNMT1, E2F5, MYBL2, JUN, EED, CDX1, E4F1, NEUROD2, SP3, INSM1, HOXA3, BRCA1, PRKAB2, RAD51, EYA4, NIFK, PHF1, MED1, ELAVL2, ZIC3, ZNF224, ALX4, PRKAG3, IRF6, BORCS8-MEF2B, PRRX2, TIMELESS, STAT2, BTF3, CARF, MYCN, TFCP2, E2F7, MYBBP1A, RB1CC1, TBX5, MEOX2, KNTC1, RUNX2, TCF19, FHL2, PAX1, E2F2, EP300, PPARD, ZNF16, E2F3, DMRTA1, ZNF135, MZF1, CHD2, ETV4, CTDP1, SPDEF, IRF1, IRF9, TOPORS, FLI1, SUZ12, VHL, SND1, PRKAB1, ZNF384, RELA, HOXA2, MTF2, ZNF398, ZFP91, LIN28A, SP7, NR3C2, TFDP3, HOXA13, BRIP1, NSD2, ABL1, NPAS3, CTBP2, WT1, TBX2, MCM2, CHD8, BCL6B, DLX5, NFYA, ZNF350, PRKAG1, PKNOX1, ZNF175, TCF12, MEF2B, PRDM10, MYT1, HOXA7, ANKRD1, NAB1, HOXC4, SP1, SEC14L2, STAT3, STAT1, ZNF653, MCM6

Column: 41598_2021_879_MOESM10_ESM.xls-Enriched_transcription_factors-Unnamed_2
Caption: high centrality genes. The complete list of regulatory interactions is given in Supplementary Table **S3**  Supplementary Table S3
Genes (1012): MCM3, SYTL4, CCL18, TGFA, APOC1, INCENP, CDO1, LMNB1, TUBB3, COL10A1, NME1, TNS2, MYOM1, ONECUT2, NAALAD2, DEPDC1, RUMY2, FAM184A, IFI27, TRO, KCND3, PLIN5, TMEM151A, VXN, ATOH8, PTH1R, IRAG1, FAP, SMC2, ATP1B2, ECT2, HPRT1, STC2, NKTR, ACTC1, FBLN5, FGF7, ADHFE1, CLCN6, ENDOU, CXCL5, TCF19, ULBP1, RGS20, BUB1, FPR3, CATSPER1, TMSB10, ACTG2, CENPL, TNFRSF18, PLPP4, RPRM, TREM2, EFHD1, SOD3, HASPIN, ASPM, AGMAT, LENG8, MRGPRF, HELLS, UBD, ITGB6, MSRB3, AURKA, TAMALIN, HSPB6, XPNPEP2, TRIB3, FCGR1A, CYP27B1, IQGAP3, LCNL1, FHL5, AZGP1, ARHGEF25, SYNGR3, CDCA7, ARHGAP10, LCN6, H3C10, HMGA2, MYO10, PAQR4, BHMT, VEGFD, SLC25A42, STIMATE-MUSTN1, ARMCX4, STAB1, ADRA2B, RAPGEF3, EN2, NOTUM, SERPING1, GAS1, MSLN, CAMK2N2, IL33R, MPDZ, UGT1A10, SOX9, CENPH, MSS51, C11orf96, GNB3, HPSE2, FBLN1, ZMAT1, PLIN1, EZH2, KLHL35, PDK4, MMP1, MSH2, ATAD2, TRIP13, MAMDC4, GABBR1, ASPHD2, CREG2, WDR62, ETV4, RHOB, PDZD4, FLACC1, RSPO1, MYL3, IL18R1, TMEM88, CXCL9, GPRASP1, FANCD2, WDR19, CKMT1A, OIP5, PTGIS, RUMY1, H2AC17, CCNA2, CCL22, UMODL1, HMGB3, GCOM1, PCDHB2, PPP1R1A, MNX1, PODN, NEIL1, CORO2B, STMN1, TCEAL2, TMPRSS3, LCN10, CD80, SEPTIN4, CPLX2, KRT19, TLCD1, CDCA2, CRHBP, PDE1B, DLG2, ANK2, LGI4, ADAMDEC1, CAPN3, PAFAH1B3, MFAP2, SOX11, HMMR, CCR6, USP44, HGFAC, NUDT1, NALF2, AQP7, TRPM2, RUNX1T1, AGTR1, COL5A3, PCOLCE2, LAMP3, FGF17, ZNF662, RAD54L, H4C11, H2AC13, DUSP4, PPP1R12C, ARHGAP11B, PROC, CENPM, VDR, TEDC2, SOX4, PER1, NETO2, ATP1A3, CTNNA3, CALHM6, FTCD, POLE2, KCNIP2, TOP2A, BRCA2, DENND2A, PYCR1, PRIM1, ADGRD1, CYP8B1, DLX5, ZP3, AOC3, PITX1, TSPOAP1, ARHGAP11A, IGF2BP1, KLF2, CCL16, PTCHD1, KIAA0319, RNFT2, TUBE1, PLCXD3, SLC7A11, NDC80, MST1, RNF112, RYR3, BCHE, NTRK1, TBX15, PI16, TBX3, CKMT1B, RGN, ESM1, HPD, SLC52A2, CDC6, TMEM220, SLITRK3, CLEC3B, LEAP2, CNTFR, HLA-G, GABBR2, UBE2S, BOP1, KCNJ8, MUC16, BIRC7, NR4A1, SPC25, CASQ2, C2CD4A, SCD, ZIC2, MT1A, EFNA3, KIF18B, TTC36, GRIN2D, RDH5, C1R, LYPD1, FCHO1, MCM4, RAB3B, CSAD, PDIA4, KCNS2, FIBCD1, EPOP, ADH1B, BUB1B, KRT86, RASGRP2, FANCI, TMT1A, MARCKSL1, CEP55, APLN, ADAMTS18, POSTN, FMO2, HK2, EZH1, ORC1, CDH3, CDC25A, AOX1, CKS2, STON1-GTF2A1L, ADAM33, ZWINT, NFASC, FHL1, GPR19, DEPDC1B, ATG16L2, GPR84, CDCA5, MTHFD1L, PCSK1, ATP1A2, GFRA2, TSLP, ZNF536, RANBP3L, IGSF6, NTRK3, FOXF1, GREM2, CACNB2, ANGPTL1, GPM6B, SHCBP1, CDCA8, MANEAL, SLC25A34, GGH, KIF24, TSNAXIP1, TNFSF11, EPS8L3, PPP1R14D, WDHD1, RHBDF2, CFAP69, CDKN2A, MOGAT2, MASP2, GINS4, TMEM100, IGF2BP3, CCDC34, FA2H, PCK1, KIF14, VWCE, LEPR, GPR162, ESCO2, EBF1, PCNA, MYOCD, PKMYT1, CADM2, SYT9, TAP1, CD44, TREM1, RGS11, PLCH1, MCM10, PYGM, SGO2, HBA1, CSDC2, CENPU, GALNT6, ROBO3, ASF1B, TIGD3, KISS1R, EDARADD, CCT5, BCAT1, CST1, RIMKLA, COL17A1, GSDMC, PCLAF, DAAM2, SKA1, CYP1A1, H2BC12, GAS2L3, CENPK, MEIS1, CES4A, RTL5, GALNT5, TRAIP, CELSR3, RIPOR3, SYPL2, EPCAM, LTB, CUBN, PLPP3, DBNDD1, RAD51AP1, PKNOX2, PYCARD, GRB7, UBE2T, IDO1, CENPI, LGALS9, DLX6, RNPC3, CENPW, MT1X, IFI6, FAAP24, ITPKA, MARCHF4, CEMIP, CIP2A, PRIMA1, HJURP, SKA3, SEPTIN3, SLAMF8, ADGRB3, CENPE, GRIA3, KLF15, LCAT, COL28A1, MND1, CORO6, NUSAP1, NCAPD2, EPHB2, PGM5, ADCY5, ZCCHC24, CEACAM6, TMC5, FXYD1, B3GNT5, CEACAM5, MAMDC2, MYH3, ARHGAP20, INMT, TRIM59, CHEK1, TMEM132A, DLX4, MMP11, TNFRSF9, SOX17, KREMEN2, CEL, CNGB1, PEG3, AURKB, PRELP, SLC16A3, KCNB1, ADAMTS1, FANCB, NEK2, TAGLN, ERP27, GSTM5, VAMP1, RMI2, SRL, PDE2A, ITGA10, PRSS53, JAM2, CKAP2, FCN3, KCNMB1, SLC2A4, SLC6A1, RRM2, VIT, P2RX1, SYT13, BCL6, SAT2, RBM6, STIL, ST14, DACT3, PLEK2, DNAJC5B, SMTN, DMGDH, TCEAL7, CDC20, MYOZ2, PLN, KIF23, SOX10, ADRA1A, CTSV, GPR17, NPPA, TNNI3, LEF1, DMD, RUNDC3B, HSD17B6, LIMS2, GINS1, CDCA4, JPH2, DMPK, E2F7, RAD51, CA9, LCN2, NXPH4, MEX3A, DMBT1, SCG3, ADAM12, TIMELESS, FAM193B, CGREF1, MESP2, TNS1, CMTM5, SIGLEC11, IGF1, SEZ6L2, PRC1, HKDC1, RXRG, GPM6A, RUMY4, MATCAP1, SCN11A, MCM6, JPH4, CD70, GOLGA8B, KIF26B, TGFBR3, HSPA12A, DLEC1, DES, MAN2C1, GPX3, SMC4, SMC1B, C16orf86, ACADVL, ACACB, STAT1, NFATC4, BHMT2, BPI, HRK, MEIS2, CFTR, CCDC69, NCAPG2, MDK, APBB3, MUSTN1, RBM24, GLP2R, DLGAP5, FAM156A, MYB, JPT1, ACKR1, ORC6, TMEM145, WNT7B, FLRT1, MMP13, HOXB7, SGPP2, TESMIN, C1QTNF7, NTS, CDK1, ZNF695, CDC45, ALDOB, NECAB1, CTSE, TROAP, PPP1R12B, SGO1, CLDN9, MFAP4, DCTPP1, NTF3, KLKB1, UNC5A, GNRH1, MAN1C1, SLC25A27, KIF2C, EXO1, C19orf33, CCNE1, LRRC15, IGSF10, PLK1, CFAP70, FANCA, RFC4, CCBE1, MKI67, USHBP1, TNFSF9, FYB2, LDB3, TNFSF15, CNTNAP3B, FERMT2, OTX1, CCNE2, SBK1, APOC2, FCGR3A, SPINK1, LIN9, SIGLEC15, MYH11, MICB, CFD, LRRN4CL, PTX3, RERGL, CA4, FAM111B, TTK, HLF, EEF1A2, PMAIP1, CCL20, CDCP1, CXCR3, TTYH3, OLR1, CTSC, PRX, NKAIN1, PRR19, PLSCR4, DCN, KLF9, CENPF, CBX2, NRXN1, SHISA2, GFRA1, MYH7, RBMS3, TNXB, SEL1L3, GTSF1, AIM2, H2BC9, PLAU, CCNF, DTL, MRNIP, MMP23B, DDIAS, EPM2A, C6, PCDHB8, FSTL4, LIMK1, BNIP5, F10, TPM2, PPP1R14A, CD300LG, SLC38A5, SPC24, TBX2, CLDN5, VCAN, HMGA1, ACBD7, LYVE1, PRR11, LMNB2, PLK4, COL11A1, FAM110D, CDKN3, LY6G5B, ASPHD1, DIAPH3, CDT1, HTR3A, CCN5, B4GALNT3, FAM107A, C1orf53, CDCA3, H2AX, ADCY4, OAS2, P2RX6, ITGA6, CYP17A1, CDC25C, PPP1R3C, GPIHBP1, LAMA2, FNDC5, CALB1, MAP3K12, GPRIN1, EGFL8, ACSM5, CDKN1C, PBK, PLAUR, NEIL3, COX7A1, ABCA12, DUSP1, MPZ, ASPA, DISP3, PRCD, FXYD5, KIF20B, LRRC2, CCL14, MST1R, FEN1, TSPYL2, NCAPH, ACBD4, ADAMTS10, ANOS1, TM4SF19, BRCA1, NPW, SIX1, HOXB9, ACOX2, NMU, IL4I1, S100A11, AGR2, GARIN5A, MASP1, DPP6, IGF2BP2, DDR1, AP1M2, TERT, HSD11B1, POU6F1, MUC1, SDS, INAVA, NEGR1, SCARA5, RNF152, TACC3, DCT, CCNL2, FOXM1, APOBEC3B, TIFAB, CXCL10, DSG2, BOC, SACK1H, PLP1, PPM1K, KRT81, IBSP, COXFA4L3, MRO, LILRB4, RCC2, E2F8, HRC, KLHDC7B, KNL1, ISG15, DAB1, LDB2, ULBP2, TMEM92, PSMB9, GADD45G, OSR1, NUF2, SAPCD2, NDRG2, ZWILCH, OAS1, SLC2A1, TPX2, TTLL3, BRIP1, LIFR, TYMS, HIF3A, ARMH1, KPNA2, RACGAP1, VGF, CXCL12, BMAL2, KLHL3, PZP, PNPLA7, SLC25A18, PID1, KIF11, DPYSL5, ADAMTS14, CHRDL1, GASK1A, CHRD, CCNB1, PLIN4, MYOC, FIRRM, RSPO3, BIRC5, UBE2C, LRP8, KIF18A, HGF, KLHDC1, KRT18, STON1, MYL9, CLSPN, MMP9, FNDC10, ZNF540, VSIG1, CHAF1A, ARL6IP1, PDZK1IP1, PLA2G2D, GHR, DSCC1, CDH23, MCM2, CKM, NYAP1, SFRP1, TIMP4, PTTG1, PKD1, KCNE1, TMEM156, KRT17, SLC6A16, SNX10, LMOD1, ELAVL2, SPP1, CHRNA5, FES, LYZ, ELFN2, SYT15, CCL23, DNMT3B, GNPNAT1, GADD45B, CHAF1B, GABRD, E2F1, SVEP1, SORBS1, CYP4F12, WASF3, HES2, EDNRB, SLC12A5, GYPC, XKR9, SOCS2, TMEM106C, RIBC2, POC1A, MGP, SLC9A2, MT1M, DBF4, BRI3BP, PNISR, ACADL, H2AC25, FABP6, F12, ADAMTS13, GDF7, PTPRR, PHYHIP, MMRN1, AVPR2, CAMK2A, UBQLNL, TMOD1, NUDT10, CADM3, SIX4, KIF4A, JMJD7-PLA2G4B, TBXA2R, HROB, LSR, KIF15, ACAD11, PDGFRA, ACTA1, PRAME, ITGA8, SPAG5, STARD8, H2AC11, SLC7A5, DPY19L2, TFR2, KCNT2, SLC12A8, EME1, SYNE1, MELK, GTSE1, PDLIM3, FAM124A, ANKRD35, ANLN, KIFC1, OAS3, XRCC2, HBB, IL2RA, PAK3, TK1, SLIT3, EMCN, CD86, KLHL33, NCEH1, NCAPG, ITGA7, SYT5, DNAAF3, MYEOV, BLM, DNASE1L3, RECQL4, MYBL2, HBA2, COL4A3, CCNB2, CYP46A1, NPR1, CENPA, CXCL11, ZNF471, OGN, MRPL30, DMRT2, CACNA1E, CABP1, PSORS1C2, MET, CLMB, TFRC, EGLN3, KIF20A, HFM1, DNHD1, FGF10, GPR37, MAD2L1, PLPP7, FPGT-TNNI3K, GINS2, GSTM2, ACCS, TM4SF4, TUB, SORCS1, E2F2, SLC35F3, MYOZ1, ZBTB47, LAMC2, RNASEH2A, ITIH4, SYT12, FOXP3, CKAP2L, HPDL, RCOR2, NETO1, COL1A1, ITIH3, COL2A1, VIP, EPPK1, SNRNP70, IFFO1, KCND2, N4BP2L1, PIMREG

Column: 41598_2021_879_MOESM12_ESM.xls-Table_S5a_-_Upregulated-Table_S5a_Table_representing_the_known_protein-protein_interactions_of_upregulated_projected_network
Caption: Supplementary Table S5
Genes (220): NEK2, SF3B3, NDUFB9, EIF2S3, UBE2C, FANCD2, TK1, YBX1, CCT5, CENPL, PRPF6, PRAM1, GINS3, HSD17B12, DDX10, POLR2D, PRRC2C, NCAPG, AURKB, TOP2A, HSPG2, RBM8A, APOBEC3G, PDCD1, SMC2, KRT10, TFAP2C, FOXD4L1, CACNB4, PLK4, RRS1, SPATC1L, GTPBP4, PBX4, NCBP2, EZR, MME, PLK1, EFNB2, EFTUD2, TAS2R5, DDX27, CDKN2A, PTMA, PHB1, BMP4, BIRC5, TP53RK, FLNC, SKA1, MRTO4, CYCS, SLC35B2, EIF1AX, PIK3CG, TMTC3, UTP14A, MELK, RPS21, CDC20, FOXM1, PCDHB16, STOML2, DPY30, RCC2, RPS18, PSMD14, CENPH, SLC25A13, TPSG1, RAD51, PSMB5, RPA3, ARPC3, DSP, L1CAM, KIFC1, CDC25A, TMA16, SMC1A, RFC4, SERBP1, KIF2C, NUCLEOLIN, CDC25C, NONO, RUVBL2, EPPK1, DOK2, KRTAP5-9, TUBA1C, SPC24, CENPM, HLA-DPA1, MED14, S100A9, CDT1, NCR3, BUB1B, NUFIP1, CENPE, PTBP3, EIF3M, CENPF, POLR1A, S100A4, RAD18, BLM, TNK1, UCHL3, NOP56, POC1A, DIAPH3, PRC1, GINS4, AQP1, AURKA, LAMC1, VIL1, S1PR4, NOL10, PNKD, DLGAP3, CCNA2, RRM2, CDC45, ITGAV, MKI67, ARRB2, CXCR3, PYGL, NDC80, MRGBP, NAT10, NHP2, HAUS2, NLE1, CDK1, MCM4, RPLP0, MAGOH, CBX3, H2AX, ZWINT, G3BP1, CXCL10, ORC1, CSK, AP1M2, TUBB3, CENPA, KRT79, PPARG, NDUFB11, CCNB1, HJURP, FEN1, GTF2F2, PPP3CA, MCM6, ADRB2, APOA1, RUVBL1, RRP9, SRC, ANLN, HRH2, RPS7, CDV3, SKA3, ZNF277, PKMYT1, PTTG1, DDOST, NOLC1, KIF11, KARS1, RCL1, NOB1, EME1, CLIP2, MYBL2, MRPS22, NCAPD2, MAPK6, ZNF552, SPC25, CENPK, ESCO2, UBD, CDCA8, HMGA1, TXNDC5, NUP107, ERCC6L, MRPL19, TPX2, MAGEA10, MAD2L1, PRKCQ, CENPI, HDGF, MRPS15, PNMA1, CLSPN, TTK, RPS3, AKR1C2, SOAT1, CD2, ZC3H15, ENO1, CCT7, SPECC1, NCAPH, RRP1B, TRAP1, CCNB2, BUB1, WDR77

Column: 41598_2021_879_MOESM12_ESM.xls-Table_S5a_-_Upregulated-Unnamed_2
Caption: Supplementary Table S5
Genes (217): DNAAF2, PCNA, MCM7, MCM4, CAPZA1, NKRF, KLF16, TTK, MAP1A, LSM2, ERGIC3, PGAP6, CHCHD1, CDCA5, CMSS1, DPM1, NDUFA7, NCOA6, RAD51AP1, IGBP1, KRT6A, CENPE, SF3B3, KARS1, CENPH, FARSB, EEF2, CD247, CD48, MSH2, KRT31, ZWINT, MAPK6, DLGAP5, GTSE1, CHEK1, RRP1B, ACKR3, RCC1, PRPF6, TOP2A, PLK1, NOP14, UBD, PCDHB10, RPS7, BRCA1, UBAC2, NOLC1, NUFIP1, PHB1, CEP55, TONSL, TECR, CPSF3, WDHD1, FOXD4, AURKB, MCM6, CLSPN, KIF20A, BUB1, HSPG2, TMA16, ECT2, KIF14, CCNF, NDC80, CENPI, ADCYAP1R1, G3BP1, CCT5, CCNB1, AKR1C1, TRAP1, SNRPB2, HMMR, NELFCD, EVI2A, GART, PNKD, POLR1D, MAGEA4, NOP58, PNMA1, KRAS, ERCC6L, NOP56, NCSTN, FBLIM1, RRM2, HLA-DPB1, DEPDC1, TXN, CDC45, HLA-DRB1, YWHAG, ZWILCH, CENPA, PKN1, CENPM, FANCD2, MAPRE1, WDR77, DEFA5, DTL, CBX2, MRPS35, ASPM, HPCAL1, BCL10, LCOR, NPM1, CCNE1, GINS4, S100A8, COX5A, C8orf33, HNRNPF, RSL1D1, EIF1AX, BUB1B, CXCL11, NHP2, SLIRP, CCT8, TP53RK, TAS2R4, KIF18A, MCM10, APOBEC3F, TICRR, EIF2S3, LMNB1, STMN1, NRG1, MKI67, NUCLEOLIN, HAUS2, CETP, CCDC125, FBXO6, AFAP1, NCAPH, EPHB4, FAS, EIF2S2, TPX2, CDK1, SKA1, TMPO, CDC6, PIH1D2, NCAPG2, ORC1, SPC24, AGR2, PTTG1, ARHGEF6, CHN2, BEX2, CCT7, RPS18, HMGA1, PSMD11, E2F1, ADRB2, CENPK, ACTL6A, CD28, CDC20, DSCC1, TSPAN3, CDKN2A, KCTD17, TK1, VDAC3, UTP14A, NEK2, CD3D, KIF15, SCNM1, PDGFB, PSMC4, EIF3E, KCTD1, KIF18B, BIRC5, CCNB2, SERBP1, COLGALT1, TSPAN33, TIMCC, SPC25, ANAPC1, CLP1, RRS1, MCM2, DSN1, DBN1, MTCH2, SHANK2, TNC, HSP90AA1, TUBA4A, RCC2, PGD, POLR1H, PSMA5, CCR6, ROR1, YBX1, NUF2, PPARG, NOL10, RCL1, TIMELESS

Column: 41598_2021_879_MOESM12_ESM.xls-Table_S5a_-_Downregulated-Table_S5a_Table_representing_the_known_protein-protein_interactions_of_downregulated_projected_network
Caption: Supplementary Table S5
Genes (57): TEX9, CAV1, MYLK, ACTN2, ADD1, HOXA3, MCHR1, NFATC1, FPR2, ECHS1, SACK1D, RCAN3, NMUR2, NPHS1, SRSF5, NPPA, FASN, IKZF4, MYL5, FGFR2, GABBR1, ACO1, ZAP70, NPY2R, TFAP2A, DPPA4, KNG1, HNF1B, DPYSL4, SORBS1, PDLIM7, LZTS2, PPP1R12B, PPBP, MBNL1, H2BC5, ORM2, CCNL2, LMOD1, MTNR1A, RBM5, RBPMS2, MYH6, MYOT, C5AR1, KRT13, SNRNP70, PHLPP2, ACOT1, GPC1, LILRA1, ILK, PICK1, KRT14, GLUL, TFAP2C, TCF7L2

Column: 41598_2021_879_MOESM12_ESM.xls-Table_S5a_-_Downregulated-Unnamed_2
Caption: Supplementary Table S5
Genes (59): FPR1, GPR17, HDAC6, MYH11, ALX4, CAV2, ZFAND2B, CCDC8, CLK1, TUBA1A, DPYSL5, PLG, CCL19, HS3ST3A1, BMP4, TMOD1, LILRA3, NPHS2, FLNA, H2AC8, DDX17, TRIM63, TRH, KRT17, ORM1, NTS, TFAP2A, BAG2, DBT, FAM161B, PPP3CA, PAN2, RBPMS, TPM2, EPN2, CASR, ACTG2, SRSF5, KCTD12, NPR2, KRT4, KCTD1, ZGPAT, ATXN1, ARGLU1, RNF144A, ACOT2, DMWD, FPR2, MYL2, HDAC4, CCDC148, BEX1, TRPS1, GNG2, TCEA2, PPBP, GBE1, SLA

Column: 41598_2021_879_MOESM12_ESM.xls-Table_S5b_-_Upregulated-Table_S5b_Table_representing_the_known_regulatory_interactions_of_upregulated_projected_network
Caption: Supplementary Table S5
Genes (23): NCOA6, FOXP3, RUVBL1, REL, E2F8, PYGO2, PTTG1, E2F1, E2F7, POLR1A, HMGA1, RAD51, PPARG, FOXM1, MCM2, NONO, MCM4, POLR1H, YBX1, MCM6, CBX3, BRCA1, TGIF1

Column: 41598_2021_879_MOESM12_ESM.xls-Table_S5b_-_Upregulated-Unnamed_2
Caption: Supplementary Table S5
Genes (62): CLSPN, TYMS, CDV3, NDC80, SEPTIN11, CCT5, BIRC5, STOML2, FOXM1, PRKCQ, POLR1H, AURKB, NONO, NEK2, MELK, NOMO2, ORC1, NOLC1, NCOA6, E2F8, CENPM, PBK, FAM111B, ARHGAP11A, MCM2, RAD51AP1, BCL9, MCM4, CDC20, DSN1, ACTL6A, PKMYT1, E2F1, RAB32, FANCA, CYB5R4, TIGIT, MRPS22, CD209, CDK1, MCM6, CDKN2A, CENPF, NOL4L, CCNA2, IGF2BP3, CDT1, PPARG, DTL, EEF1E1, KIF4A, NHERF4, ACTR3, CENPH, GPR19, CDC45, ASF1B, NOL11, MYBL2, E2F7, TOP2A, PSME3

Column: 41598_2021_879_MOESM12_ESM.xls-Table_S5b_-_Downregulated-Table_S5b_Table_representing_the_known_regulatory_interactions_of_downregulated_projected_network
Caption: Supplementary Table S5
Genes (22): TAL1, HNF4A, TFAP2A, SRF, ERG, NFATC1, MXI1, AR, EBF1, PER1, POU3F1, NR3C1, FOXA2, MEIS1, MEF2A, PHOX2B, TFAP2C, ATF4, GATA1, FOXA1, ZEB1, NOTCH4

Column: 41598_2021_879_MOESM12_ESM.xls-Table_S5b_-_Downregulated-Unnamed_2
Caption: Supplementary Table S5
Genes (56): GPRASP1, PODN, TMT1B, SERPINA1, SPDEF, TRMT2A, TBX6, NPPA, HNF4A, ALDH3B2, FAT3, CHST13, GADD45G, XYLB, ZNF750, ITIH2, MAF, FGF12, AHSG, CLCN6, FLT4, CFB, DLGAP1, PHOX2A, HIC1, C9orf43, CDH5, TCF4, TNXB, UNC93A, C1orf216, SMTN, PJA2, TFAP2C, CREB3L4, SERPINA6, NFATC4, PPM1J, KCTD1, ENG, MYD88, MOGAT3, FLT1, LRRC4B, ACY3, ADCY4, VCL, DNAJB2, SPEG, FOXA2, HSPG2, CCDC116, TCEAL7, ANKS4B, SLC2A2, AMDHD1
